Paper: PMC7476412
Source: Rummagene, which extracts columns of genes from supplementary tables. Genes are given as human symbols even where the study used another organism, and not in the table's order.

Column: MCS005140Tun.nxml--Gene
Caption: (NGS) assay revealed BRAFV600E, TP53C176F, PIK3CAC420R, PTEN loss, and a SMAD4 exons 2-3 duplication (**Table 1**)  Pathogenic and likely pathogenic somatic variants identified in the tumorsPretreatment liver biopsy (50% tumor content); median exon coverage: 963×BRAFPIK3CATP53SMAD4PTENPost-treatment abdominal wall biopsy (30% tumor content); median exon coverage: 393×CUL4A
Genes (6): CUL4A, PTEN, BRAF, SMAD4, TP53, PIK3CA
